Paper: PMC1408081
Source: Rummagene, which extracts columns of genes from supplementary tables. Genes are given as human symbols even where the study used another organism, and not in the table's order.

Column: 1475-2867-6-2-S4.xls-suplementary_info-Gene_Symbol
Caption: analysis was performed following drug treatment as described in methods section. RNA purified from SW**4**  Additional File 4  Click here for file
Genes (756): AASS, ACAP1, ACAP2, ACBD4, ACER3, ACSL3, ACTB, ACTN4, ACTR2, ACYP2, ADAM12, ADAMTS19, ADGRA2, ADGRE3, ADGRF1, ADGRL3, ADK, AFG3L2, AGO2, AIF1L, AJAP1, AKIRIN2, AKR1C1, AKR1C3, ALDH1A3, ANKS1B, ANLN, ANO1, ANP32B, ANXA3, AOPEP, AP5Z1, APCDD1, APIP, APOBEC3B, ARFIP2, ARHGAP17, ARHGAP33, ARHGEF3, ARID1B, ARID2, ARID3B, ARID5B, ARIH1, ARL13B, ARRDC2, ARVCF, ASCL2, ASXL1, ATG3, ATIC, ATP13A4, ATP1A1, ATP1B3, ATP2B1, ATP5F1A, ATP5MF, ATP8A1, ATXN7, AURKA, AVEN, AXIN2, BABAM2, BATF3, BCAP29, BCAS3, BCL7C, BCLAF1, BDP1, BID, BPIFB1, BPIFB6, BRPF3, BTF3, C19orf53, CA12, CAB39, CABLES1, CAPNS1, CAVIN3, CBR3, CCAR1, CCBE1, CCDC3, CCNA2, CCPG1, CCT5, CCT6A, CD164, CD8A, CD8B, CDC6, CDCA3, CDCA5, CDK14, CDK4, CDK5, CELF2, CENPH, CENPN, CENPU, CFAP206, CH25H, CHD6, CHEK1, CHST11, CILK1, CIP2A, CIRBP, CLDN11, CLEC2D, CLIC1, CLN3, CLPTM1L, CLTA, CMAS, CMPK1, CNBP, CNN2, CNTN3, CNTNAP5, COG2, COL25A1, COL6A2, COMMD10, COPA, COPRS, COQ8B, CPB1, CPSF2, CPT1C, CSE1L, CSNK1A1, CSRNP2, CTHRC1, CTNND1, CTSZ, CWC27, CXCR4, CXXC5, CYB5R1, CYC1, CYP2J2, CYRIB, CYTH1, DBP, DCAF5, DCAF7, DCLK1, DCTD, DCTN2, DCTN6, DDX21, DEFA5, DEK, DGKG, DHFR, DHRS2, DHRS4, DHX58, DIAPH2, DIRAS2, DKC1, DLAT, DMKN, DNAAF4, DNAJA1, DOCK2, DOCK9, DOK3, DPP3, DRG1, DSCAML1, DUS1L, DUSP11, DUSP5, DYSF, E2F4, EAF1, ECHDC1, ECM2, EEF1A1, EEF2, EGFR, EID1, EIF3C, EIF4A1, EIF4A2, EIF4G2, ELF4, ELL2, ELMO2, ELMOD3, EMCN, EMP3, ENSA, EPB42, EPC1, EPHA5, EPS15, ESAM, ETV4, EVI5, EVX1, EWSR1, EXOSC8, EXPH5, EYA4, F3, FADS3, FAIM, FAM194C, FAM20C, FAM216A, FANCL, FBLIM1, FBXO40, FCGRT, FEN1, FIP1L1, FIS1, FLCN, FLNB, FMNL2, FSTL4, FUNDC2, FURIN, FUS, GABRB1, GALNT11, GALNT17, GALNT6, GALNT9, GBA2, GDA, GGA1, GIP, GMNN, GMPS, GNG10, GNGT1, GNL3, GPATCH8, GPC3, GPD2, GPR173, GPR39, GRHL2, GRIA3, GRID2, GRIN2A, GRIN2D, GRIP2, GSTZ1, GTF2I, H2AC6, H2AZ1, H2BC11, H2BC13, H3-3A, H3C3, HADHB, HAX1, HDAC2, HDGF, HERC1, HIBCH, HIP1, HIPK2, HLA-DRA, HMGB1, HMGCR, HMGN1, HMGN3, HNRNPA2B1, HNRNPAB, HNRNPC, HNRNPD, HNRNPH3, HNRNPL, HNRNPR, HNRNPU, HOXA7, HPSE2, HRG, HSP90AA1, HSPA8, HSPD1, HUS1, HYAL2, IDH3B, IFT54, IGFBP2, IL1R1, IL21R, ILF3, IPO5, IPPK, IRS2, ISG15, ITGAD, ITGB5, ITIH2, KANK2, KATNIP, KCMF1, KCNAB3, KCNG4, KCNIP4, KCNJ5, KCNK17, KCNMB4, KCNT1, KHDRBS1, KHDRBS3, KIF1B, KLHL28, KNSTRN, KPNB1, KPTN, KREMEN1, L3MBTL4, LACTB, LAMC2, LANCL2, LCE3D, LDB2, LDB3, LHFPL3, LIN52, LIX1, LMO2, LMO3, LRFN1, LRR1, LRRC70, LSM8, LSS, LYNX1, LYPD3, LZTR1, M6PR, MAD2L1, MAGEF1, MAP3K11, MAP3K20, MAP4K4, MAPK13, MARCHF3, MARK3, MBNL1, MCM10, MCM3, MCM4, MCM7, MCUR1, MEA1, MED12L, MED13, MEF2A, MEF2D, MEGF11, MEGF6, MEIS1, MELK, MEST, METTL27, METTL9, MGAT5, MGST1, MIA, MIER1, MKLN1, MLF1, MMAB, MND1, MPDU1, MPHOSPH6, MPZL2, MR1, MRGBP, MRPL12, MRPL19, MRPL20, MRPL45, MRPL54, MRPL58, MRPL9, MRPS18B, MRTFA, MSR1, MSX1, MT1H, MT3, MTHFS, MTUS1, MTX1, MYCT1, MYH7B, MYH9, MYO10, MYO1C, NACA, NAPG, NCAM2, NCOA2, NCOA7, NDUFB11, NDUFS3, NEDD8, NEDD9, NEK9, NELFCD, NELL2, NFAT5, NFKB1, NFKBIA, NHLRC1, NIFK, NKD1, NLGN4X, NLRP1, NLRP13, NMI, NMNAT1, NOB1, NOP56, NPTX1, NR0B2, NR3C2, NR5A2, NRGN, NRIP1, NT5C, NTSR2, NUAK1, NUCKS1, NUCLEOLIN, NUDT1, NUP37, NUP62, NUTF2, OAZ1, OCIAD1, OIP5, OLA1, OPRL1, OR10A2, ORMDL2, OXR1, P2RY2, P3H4, PADI3, PAOX, PARP14, PARP2, PARP8, PBLD, PBX1, PCBD2, PCBP1, PCBP2, PCNA, PCNT, PCYT1A, PDAP1, PDCD5, PDE3A, PDE4B, PDE6B, PDHB, PDK4, PEMT, PEX7, PFDN4, PGRMC2, PHAX, PHIP, PIF1, PIGS, PIK3CA, PITPNM3, PITX1, PKP4, PLA2G5, PLAT, PLEKHA3, PLP2, PMEL, PMF1, PMPCA, PMPCB, PNCK, PNRC2, POLD3, POLE3, POLE4, POLR2F, POLR3K, POP4, POU2AF1, PPA2, PPIB, PPID, PPIE, PPL, PPM1J, PPP1R26, PPP2CA, PPP2R1A, PPP2R3A, PPP2R5A, PPP2R5C, PQBP1, PRDM16, PRDM2, PRDM5, PRH2, PRKAB2, PRLR, PROCR, PRPH, PRSS41, PSMB10, PSMB5, PSMC3IP, PSMC6, PSMD10, PSMD14, PSMD3, PTPN12, PTPN18, PTPN2, PTPN23, PTPN7, PTPRD, PUF60, PXDC1, QKI, QPCT, RAB3GAP2, RAB8A, RAB8B, RAC1, RAN, RBCK1, RBFOX1, RBM15B, RBM23, RBMX, RCHY1, RCN2, RERE, RFC4, RGS10, RHEB, RIPOR3, RNASEH2A, RND2, RNF5, RNPS1, RPE, RPL10A, RPL15, RPL6, RPP30, RPS6KA2, RRM1, RSL1D1, S1PR3, SACK1D, SAP130, SASH3, SCAMP4, SCAPER, SCCPDH, SCUBE2, SDC4, SEC31B, SELENOT, SENP3, SEPHS1, SERBP1, SERF1A, SERPINA1, SERPINH1, SERTAD2, SET, SFI1, SFXN1, SIPA1L1, SKA2, SKIC8, SLA, SLC16A9, SLC19A2, SLC22A14, SLC22A16, SLC22A17, SLC25A13, SLC25A24, SLC2A1, SLC30A5, SLC38A5, SLC5A10, SMARCA2, SMARCE1, SMG6, SMN2, SMS, SMYD1, SNAI2, SNN, SNRNP40, SNRPA, SNRPB, SNX3, SON, SORCS2, SPAG5, SPAG7, SPATA1, SPATS2L, SPTBN1, SRC, SRFBP1, SRGAP3, SRM, SRSF1, SRSF10, SRSF2, SRSF3, SRSF4, SSBP1, SSBP3, SSR2, SSTR5, ST18, ST6GAL1, STAU1, STK24, STMN1, STRN4, STX10, STXBP3, SUMO2, SURF4, SYK, SYNE1, SYT11, TAF4B, TAOK2, TAS2R16, TATDN1, TAX1BP3, TBL1XR1, TBX21, TCEAL1, TCEAL8, TCF12, TCF3, TCP1, TDP2, TENM4, TGFB1I1, TGM5, TGM7, THSD1, TLE1, TLL1, TM4SF1, TM7SF2, TMBIM4, TMED1, TMEM115, TMEM120A, TMEM252, TMSB4X, TNFRSF11B, TNFRSF12A, TNFRSF18, TNFRSF21, TNN, TNNT1, TOE1, TOMM22, TPM4, TPTE, TPX2, TRA2A, TRA2B, TRAP1, TRIAP1, TRIP6, TRPS1, TSPYL6, TTR, TUBB, TXNIP, U2SURP, UBA2, UBAC1, UBE2C, UBE2I, UBE2J1, UBE2J2, UBE2L6, UBR4, UBXN4, UBXN8, UCHL3, UGGT2, UGP2, ULBP2, UNG, UPF1, UPF2, USP15, USP26, USP30, USP5, USP53, VAMP4, VILL, VWC2, WAPL, WDR33, WEE1, WNT8B, XPO1, XRCC6, YARS2, YIPF5, YY1, ZBTB16, ZBTB25, ZDHHC16, ZDHHC22, ZEB2, ZFR, ZMAT3, ZMYND11, ZNF140, ZNF141, ZNF207, ZNF248, ZNF251, ZNF33B, ZNF346, ZNF44, ZNF595, ZNF638, ZNF639, ZSWIM4, ZWINT, ZXDB
